Paper: PMC8080850
Gene lists read by software from the paper's tables and supplementary files (Rummagene). Names were converted to human gene symbols, whatever the organism studied; row order is not kept.

Column: JEM_20210446.nxml--Gene
Caption: Four GWASs on KD have identified several significant genome-wide hits (**Table 2**)  Genome-wide significant variants associated with KD susceptibilityFCGR2ACASP3TRX-CAT1-7PGBD1LOC105375012LTAC6orf10HLA-DQB1HLA-DQB2–H-DOBHLA-DOBBLKIGHV1-69ITPKCCD40
Genes (11): BLK CASP3 CD40 FCGR2A HLA-DOB HLA-DQB1 ITPKC LOC105375012 LTA PGBD1 TSBP1
